Gene lists read by software from the paper's tables and supplementary files (Rummagene). Names were converted to human gene symbols, whatever the organism studied; row order is not kept.

Genes (5): IL2, MIF, SETD2, IDO1, IL15
Column: 12943_2019_Article_956.nxml--Molecule
Caption: the secretion of immunosuppressive molecules, such that NK cells lose the ability to upregulate NKG**2**  Molecules alter the expression of NKG2D on NK cellsPCLP1IDOPGE2MIFTGF-βHIF-1IL-12IL-15IL-2

Paper: PMC6391774
